Paper: PMC3895218
Gene lists read by software from the paper's tables and supplementary files (Rummagene). Names were converted to human gene symbols, whatever the organism studied; row order is not kept.

Column: 11940_2013_Article_276.nxml--Target
Caption: A number of prospective clinical trials of targeted agents are ongoing. Table **1**  Ongoing trials of targeted therapy in patients with solid tumor brain metastasesmTORPI3KHER2EGFRVEGFVEGFRBRAFCLTA-4PARP
Genes (5): BRAF, EGFR, ERBB2, KDR, VEGFA
